Paper: PMC12367557
Gene lists read by software from the paper's tables and supplementary files (Rummagene). Names were converted to human gene symbols, whatever the organism studied; row order is not kept.

Column: 41586_2025_9216_MOESM9_ESM.csv--feeder
Genes (5): F7 F3 F5 ATP5PF F2
